Gene lists read by software from the paper's tables and supplementary files (Rummagene). Names were converted to human gene symbols, whatever the organism studied; row order is not kept.

Genes (7): E2F5 E2F4 THRB RBL1 THRA RBL2 HPRT1
Column: 1756-6614-1-5.nxml--gene
Caption: SYBR Green PCR Kit (Qiagen) according to manufacturer's protocol. Primers are shown at table **1**  Primers for SQ-RT-PCRTHRATHRBE2F4E2F5RBL1RBL2HPRT

Paper: PMC2583984
